Paper: PMC3491009
Source: Rummagene, which extracts columns of genes from supplementary tables. Genes are given as human symbols even where the study used another organism, and not in the table's order.

Column: pone.0046455.s004.xls-Sheet1-Human_Ensembl_Gene_ID
Caption: significantly overrepresented in gene terms that associated with muscle, eyes and ATPase (details in **Table S4**)  Functional annotation clustering for positive selection genes based on branch-site model for dolphin lineage. (XLS)  Click here for additional data file
Genes (552): ABCC3, ABCE1, ABCF1, ACBD7, ACKR4, ACSL3, ADAD2, ADD3, AHCYL2, ALDH3A1, ALMS1, ALPK3, AMBRA1, AMDHD2, AMPD1, ANGPTL8, ANKLE2, ANKRD17, ANLN, ANTXR1, ANXA13, AP2A2, AP5M1, APC, APC2, APOB, APOBEC2, APOLD1, AQP2, AQP6, ARFIP1, ARHGAP19, ARHGAP42, ARID5B, ARL5C, ARPC1A, ARPC3, ASB17, ASB7, ASTL, ASTN2, ATAD5, ATP13A1, ATP8B1, ATP8B2, AURKB, B4GALNT3, BCAN, BCAP29, BCL2L13, BEND5, BLTP2, BLTP3A, BMPR1A, BPGM, BPNT2, BRCC3, BRF2, BRPF1, BUD23, C11orf58, C16orf46, C1orf87, C3orf18, C4orf50, C8orf33, CA14, CA3, CA9, CAGE1, CBLIF, CCDC125, CCDC150, CCDC17, CCDC81, CCDC9, CCNT2, CD27, CD63, CDADC1, CDC42BPA, CDC6, CDCP1, CDH1, CDH15, CDH23, CDIN1, CDKL5, CELSR3, CEP89, CERCAM, CFAP210, CFAP52, CFLAR, CHCHD1, CLASP2, CLNK, CLSTN3, CMSS1, CMYA5, CNKSR2, CNR2, CNTN2, CNTNAP1, CNTRL, COL1A2, COL3A1, COL4A1, COL4A3, COMMD10, COMMD2, CORO7-PAM16, COX7A1, CREB3L4, CTSK, CTSZ, CUEDC1, CUL9, CXorf65, CYB5R1, CYP1A1, CYP1B1, CYP2R1, CYP2U1, CYP46A1, DCDC1, DCPS, DCUN1D5, DDX18, DECR2, DENND2B, DERL2, DIPK2B, DNAJB14, DNAJC12, DNAJC25, DRC12, DSC1, DSC2, DZIP3, E2F1, ECM1, EHD3, EIF2AK1, EIF2AK3, EIF6, EML3, ENAM, ENDOG, ENGASE, EOMES, EP300, EP400, EPC2, EPG5, ERCC6L, ERN2, ETF1, EVPL, FAM117B, FAM162A, FAM170A, FAM229B, FAM78A, FAT2, FBLN2, FBN1, FBXO10, FKBP9, FLOT2, FOXO3, FOXO4, FRA10AC1, FREM1, FRMD5, FSHR, FYB2, GALNT14, GAREM2, GARRE1, GFI1B, GFPT2, GHSR, GIPC2, GLB1L2, GLCE, GOLGB1, GOLM1, GPR137C, GRIK4, GRIN3A, GTF3A, GUCY1A1, GUCY2D, GUF1, HADHB, HAPLN4, HAX1, HCFC1, HEMGN, HERPUD2, HNRNPAB, HNRNPL, HNRNPU, HOMER3, HORMAD1, HP, HPD, HPR, HPS5, HSD17B12, HUWE1, HYCC1, IFRD1, IL17RA, IL2RB, IL5, ING3, INO80, INPP5K, INTS13, INTS15, INTS6L, IQCC, IQCE, IQGAP2, ITGB5, ITPRIPL1, JAK3, KAT5, KCNJ13, KIAA0319L, KIF12, KLF4, KRTDAP, LAMC2, LCOR, LEMD1, LEP, LGALS4, LHX2, LIMCH1, LRRC32, LRSAM1, LTBR, LTF, LUM, LYST, M6PR, MAMSTR, MAOA, MAP1S, MAP3K1, MAP4K3, MARCHF6, MARCHF7, MARVELD3, MASTL, MAU2, MBP, MDC1, MDH1B, MDN1, MED1, MED13L, MED14, MED24, MEGF9, MEOX1, METAP2, METTL23, METTL4, MFGE8, MGLL, MIA3, MMAA, MMRN1, MMS22L, MORC1, MPDU1, MRPL2, MSH6, MTCH2, MTDH, MTMR1, MTMR11, MTPAP, MYH15, MYH3, MYH7, MYO1B, NAGPA, NAXD, NCOR1, NEDD1, NEDD4L, NEIL1, NEXMIF, NFATC1, NFATC2, NFKB2, NGLY1, NHS, NOLC1, NPM3, NR1D2, NSD2, NUDT13, NUDT22, NUMA1, NUP42, NUS1, OIP5, OLA1, OMD, OPN4, OSBPL6, OSCP1, OTUB2, OTUD4, P2RY14, P3H3, PACSIN2, PADI1, PALMD, PANX2, PAPLN, PAPSS2, PARP9, PCDH1, PCLO, PCM1, PCNX4, PCSK1, PDE3B, PDE4A, PDIA3, PDSS2, PDXP, PGAM2, PGBD5, PHC2, PHF14, PHF2, PHTF2, PIF1, PIK3C2A, PIM1, PITHD1, PITPNB, PLA2G5, PLAU, PLEKHA4, PML, POLK, POLR1C, POLR1F, PPIP5K2, PPOX, PPP1R3F, PRDM12, PRMT7, PROS1, PRR11, PRSS53, PSMF1, PTK2, PTK7, PTS, QSOX1, R3HDM2, RABAC1, RADX, RALGAPA2, RAP1GAP2, RAPGEF6, RAVER2, RBM41, RBSN, RECK, REL, RELCH, REPIN1, RER1, REV3L, RFC4, RFWD3, RFX7, RGR, RGS14, RGS2, RHAG, RHOBTB3, RIBC1, RIDA, RIGI, RNF168, RPAP1, RPGRIP1, RPN1, RPS6KA1, RRM2B, SACK1F, SAMD15, SAMD7, SCAF4, SCLT1, SDC1, SEC14L5, SEC23A, SEC24A, SEC24C, SEMA4A, SEMA7A, SENP5, SERINC4, SERPINC1, SERPINH1, SH3GLB1, SH3GLB2, SHE, SHKBP1, SHPRH, SIGMAR1, SINHCAF, SIPA1L3, SIRT2, SLA2, SLC10A2, SLC13A1, SLC16A13, SLC16A8, SLC19A3, SLC24A5, SLC30A4, SLC38A1, SLC38A6, SLC44A2, SLC46A3, SLC4A2, SLC9B2, SLCO4A1, SNAPC3, SNX20, SOD1, SON, SOS2, SPARC, SPATA19, SPATA22, SPHK1, SPMIP8, SPNS2, SPPL2A, SPTB, SRC, SRF, SRGN, SRRM2, STAB2, STARD10, STK31, STK38, STK38L, STOX1, STRC, STXBP6, SYNE1, SYNGAP1, SYNPO, TAB2, TAF2, TAOK3, TASP1, TBC1D2, TCAF2, TDRKH, TEX11, TFAM, TIGAR, TIPIN, TLX1, TM2D1, TMC8, TMEM127, TMEM156, TMEM196, TMEM218, TMEM232, TMEM59, TMIGD1, TNFRSF1A, TNIK, TNR, TNS2, TOP3A, TPCN1, TPPP2, TREM1, TRPM7, TSGA13, TSR3, TTBK2, TTC24, TTC29, TXN2, TYROBP, U2AF2, UBA7, UBE4B, UBR1, UEVLD, UIMC1, UNC79, UPK3A, UQCRB, URGCP, USO1, USP53, UTRN, VAT1L, VEPH1, VEZF1, VSIG8, VSTM2L, VWF, WAPL, WLS, WNT9A, WWP1, XRCC4, YIPF2, YWHAG, ZBTB20, ZBTB32, ZDHHC15, ZEB1, ZFAND5, ZFYVE1, ZFYVE26, ZIC4, ZNF18, ZNF189, ZNF365, ZNF385A, ZNF592, ZNF638, ZNF688, ZNF800, ZSWIM6, ZSWIM7, ZSWIM8

Column: pone.0046455.s003.xls-Sheet1-Human_Ensembl_Gene_ID
Caption: overrepresented in gene terms that associated with muscle and glucose transmembrane transportation (details in **Table S3**)  Functional annotation clustering for positive selection genes based on branch-site model for CA bat lineage. (XLS)  Click here for additional data file
Genes (298): ABCB5, ABCG8, ABTB1, ACE2, ACP2, ACTRT3, ADAM28, ADAMTS13, ADAMTSL4, ADISSP, ADPGK, AGAP2, AKAP3, ALCAM, ALDOB, ALX3, AMPD1, AMT, ANK1, ANO6, AP1B1, APAF1, APTX, AQP6, ARHGEF1, ASB14, ASB15, ASGR1, ASNS, ATF6B, AURKC, BCO1, BDP1, BIRC3, BLVRA, BPTF, BTG2, C11orf16, CACNG4, CAND2, CAVIN3, CCDC117, CCDC28B, CCNE1, CCNF, CD226, CD40LG, CD63, CD86, CDH1, CHN1, CIITA, CLHC1, CNTRL, COBLL1, COL16A1, COL3A1, CORO2B, CPB2, CRTC1, CRYBG2, CSF2, CSF3, CXXC1, CXorf65, CYP20A1, DCLRE1A, DDB1, DDX27, DHCR24, DIAPH1, DMBX1, DNAJB7, DPP4, DRD3, DSC3, DSG2, DZANK1, EFEMP1, EMC1, ERC1, ERN1, ESRRA, ETV4, FAM234B, FAM53C, FAT2, FBXL16, FHIP2A, FLNB, FOS, FREM1, FRRS1, GALNT18, GAPVD1, GHRL, GLDC, GMEB2, GOT1, GPR161, GRM3, GSE1, GSX1, GTPBP1, HCLS1, HK3, HSD17B12, HSD17B2, HSDL2, IFT25, IGFBP2, IGSF9, IHH, IKZF4, IL17A, IL2RG, ILK, INHBC, INTU, IPMK, ISYNA1, ITGA3, ITGB3BP, JADE3, JPH3, KASH5, KCNC4, KCNN1, KHDRBS1, KIAA1755, KIF18A, KIF5A, KIF5B, KIRREL2, KLHL4, KMT5A, LAMA5, LENG8, LEPROT, LGALS3, LPCAT3, LRFN3, LRP2, LRP8, LRRC49, LRRN4, LSG1, LVRN, MAN2A1, MARCO, MARK4, MEAK7, MEGF8, METTL16, MFGE8, MGST1, MLPH, MSH6, MTMR11, MTTP, MYH13, MYH3, NADSYN1, NCK2, NEB, NEDD4, NF1, NHS, NIPBL, NPR2, NQO2, OXTR, PAK1IP1, PARP11, PARP9, PDIA4, PEX11G, PIGT, PIK3R5, PITRM1, PKP4, PLA2G4A, PLA2G7, PLCZ1, PLEC, PLEKHA4, PLEKHG2, PLSCR4, PLVAP, PLXNC1, POLH, PPAT, PPL, PRDM5, PROSER2, PRRC1, PRRG2, PRSS37, PSMD3, PTER, PTPDC1, PTPRA, RAPGEF4, RBM14, RBSN, REL, REN, RHO, RIOK1, RMDN3, RMND1, RNF146, RNF44, RPN1, RPUSD1, RTBDN, SAXO6, SCARB2, SCN11A, SCN1A, SCN7A, SCN9A, SCPEP1, SEC24D, SEC61A1, SEMA4A, SEMA4D, SEMA7A, SERPINC1, SF3A1, SGSM3, SH3YL1, SI, SIPA1, SKIL, SLC12A3, SLC22A14, SLC26A3, SLC28A1, SLC2A1, SLC2A2, SLC4A1AP, SLC4A2, SLC5A6, SMARCAL1, SMYD2, SNX31, SOX10, SP2, SP4, SPAG5, SPDL1, SPPL2A, SPPL2B, SPRY4, SS18L1, SSBP1, SSMEM1, ST14, STAT6, STEAP3, STUB1, STX12, STXBP1, SYCP2L, SYP, TBC1D8, TBL3, TCAF2, TENM2, THAP4, THBS1, THOP1, TLE3, TLR7, TMCC2, TMCO4, TMEM132E, TMEM156, TMEM45B, TMPRSS9, TNFSF15, TNN, TPP1, TRAPPC11, TRHDE, TRIML1, TST, TTC1, UPF3A, UQCC3, USP20, WDR6, WRNIP1, XCR1, ZBBX, ZNF142, ZNF451
